Paper: PMC5109738
Source: Rummagene, which extracts columns of genes from supplementary tables. Genes are given as human symbols even where the study used another organism, and not in the table's order.

Column: 13045_2016_Article_351.nxml--Symbol
Caption: can be found in exosomes by searching the UniProKB database. As shown in Table **5**  19/23 caspase-1 substrates are secreted in exosomes, where 8 of them were experimentally verifiedSourceaCA2RNH1IL18LDHBTBC1D15IL1BFAA4NUCB2SYAP1BIDAK2TPI1PPP1CAENO1PSMA7HUWE1IL33CATCAP1ST14IL37NEDD4
Genes (18): IFI16, NAIP, NLRC3, NLRC4, NLRC5, NLRP1, NLRP10, NLRP12, NLRP14, NLRP2, NLRP3, NLRP4, NLRP5, NLRP6, NLRP7, NLRP9, NOD1, NOD2

Column: 13045_2016_Article_351.nxml--Substrate
Genes (22): AK2, BID, CA2, CAP1, CAT, ENO1, HUWE1, IL18, IL1B, IL33, IL37, LDHB, MYH11, NEDD4, NUCB2, PPP1CA, PSMA7, RNH1, ST14, SYAP1, TBC1D15, TPI1

Column: 13045_2016_Article_351.nxml--CASP1_interaction_proteins
Genes (7): AR, ARID4B, ATN1, BIRC3, CDK11A, CDK11B, CEBPB

Column: 13045_2016_351_MOESM1_ESM.docx-0-Symbol
Genes (21): ACTB, AIFM1, ATP1A1, ATP2B1, CALR, CAV1, COX4I2, CYCS, EBAG9, EEA1, GAPDH, GOLGA1, GOLGA2, HDAC2, HDAC3, HSP90AA1, KRT18, P4HB, PDIA4, SP1, VIM

Column: 13045_2016_351_MOESM1_ESM.docx-1-Symbol
Genes (46): ACTB, ACTG1, AK2, ARFGAP2, ARHGDIB, BID, CA2, CAP1, CAPZA1, CAT, CCR3, CLCC1, ENO1, FYB1, GAK, HNRNPK, HUWE1, IL18, IL1B, IL33, IL37, LDHB, MDH2, MGAM2, MYH11, NUCB2, PDIA3, PI4KB, PPHLN1, PPIB, PPP1CA, PSEN1, PSEN2, PSMA7, RCN1, RNH1, SPTAN1, ST14, SYAP1, TBC1D15, TIRAP, TPI1, TPR, VIM, VLDLR, ZYX

Column: 13045_2016_351_MOESM1_ESM.docx-2-Symbol
Genes (56): APBB1IP, ASCC2, BCL2L11, CALR, CAPRIN1, CASP2, CASP3, CASP7, CAST, DOCK5, EIF3J, GAPDH, GDI1, GRB2, GSDMD, HNRNPA2B1, HSP90AA1, HSP90B1, HSPB3, HSPD1, HTATSF1, LDLR, LMNA, MATR3, MCM3, MCM5, NAV3, NLRP3, NONO, PARP1, PLA2G4A, PPARG, PRDX6, PRKN, PTPN18, RAC2, RPL17, RPL27, RPL4, RPS7, SCAF11, SERBP1, SET, SMG7, SPHK2, SQSTM1, TOM1, TPD52L2, TRIM28, TUB, U2AF2, VPS72, XIAP, ZC3H4, ZC3HAV1, ZMAT2
